Paper: PMC12903665
Source: Rummagene, which extracts columns of genes from supplementary tables. Genes are given as human symbols even where the study used another organism, and not in the table's order.

Column: 41065_2026_Article_637.nxml-Table_2-Gene_1
Genes (5): SRC, MAPK3, GAPDH, STAT3, EGFR

Column: 41065_2026_637_MOESM3_ESM.pdf-0-Symbol
Genes (35): CCR5, ESR2, JAK1, CDC25A, CFD, SRD5A1, SRC, PTK2, SHBG, SRD5A2, TRPV1, PGR, HSD17B2, NR3C2, STK4, PTGS1, SERPINA6, CYP19A1, MMP9, OXTR, AXL, MMP3, CTSD, AURKA, PTGES, NR3C1, LRRK2, MMP1, CYP17A1, EGFR, PTGS2, PLA2G2A, CCR1, BCL2L1, MET

Column: 41065_2026_637_MOESM3_ESM.pdf-0-Symbol_1
Genes (35): BDKRB1, FGFR1, S1PR1, ALDH2, CPT2, ICAM1, MAOB, IGFBP3, STS, IL2, TGFBR1, CCR2, THRA, TYMP, HDAC2, CTSB, HRAS, ELAVL1, BDKRB2, TNF, MTOR, PAK4, GNRHR, PLAU, HDAC1, NTRK1, CCR9, TEK, BCL2, NAT1, GSTP1, CHRNA7, IDH1, DUSP1, MAPK9

Column: 41065_2026_637_MOESM3_ESM.pdf-1-CYP2C19
Genes (35): XDH, HMOX1, IDO1, MPO, TERT, ABCG2, PTPN11, FABP4, PLK1, AKT1, APEX1, ALOX15, PPARG, AHR, MMP12, DAPK1, GSK3B, MMP2, KDR, HSD17B1, VDR, RARB, F2, CYP26A1, IGF1R, ABCC9, MAPK1, TOP2A, MMP13, CDK6, MAOA, CYP1B1, IL6ST, AURKB, CXCR1

Column: 41065_2026_637_MOESM3_ESM.pdf-1-MBD2
Genes (34): F3, METAP2, ESRRB, CYP1A1, NOS3, TGFB1, CASP9, LIMK1, DNMT3A, EZH2, CBR1, PRKG1, CYP3A4, SERPINE1, VEGFA, PDE1C, PTPN22, SIRT1, HPGD, TH, GPER1, FGFR2, RASGRP1, VCAM1, SLC18A3, CDC42, MST1R, FPR2, BIRC2, PGF, BAD, EZR, CHUK, ADA

Column: 41065_2026_637_MOESM3_ESM.pdf-2-LTB4R
Genes (37): ESR1, EPHA3, ROCK2, IL1B, JUN, ACP1, CXCR2, STAT6, RAF1, CTSG, MMP14, RPS6KB1, MIF, PRKCB, PLG, RORC, NR1H2, STAT3, ROCK1, CETP, CYP24A1, HIF1A, MMP7, BRAF, CXCR3, PTGER3, NR4A1, RBP4, DNMT3B, ADAM17, GSTM1, CASP1, ELANE, CASP8, SELE, ERBB2, IL6

Column: 41065_2026_637_MOESM3_ESM.pdf-2-TP53
Genes (36): ACE, AKR1B1, TYK2, P2RX3, MME, MAPK3, CDK1, LGALS3, DRD2, CRHR1, NOS2, AGTR1, LGALS9, MAPK14, TACR1, MAP2K7, ALOX5, AKR1C3, CSF1R, HPSE, PIK3CA, FLT1, FGF1, COMT, OPRM1, PTGER4, HMGCR, AR, FGF2, EDNRA, CNR1, EPHX1, SLC6A4, AKR1C1, PTGER2, AKR1C2
